Paper: PMC7618032
Gene lists read by software from the paper's tables and supplementary files (Rummagene). Names were converted to human gene symbols, whatever the organism studied; row order is not kept.

Column: EMS207928-supplement-Supplement.pdf-5-Unnamed_0
Genes (7): RPS13, RPS19, RPS17, RPS20, RPS18, RPS16, RPS15
